Paper: PMC10802395 (part 4 of 4)
Source: Rummagene, which extracts columns of genes from supplementary tables. Genes are given as human symbols even where the study used another organism, and not in the table's order.

Column: media-3.xlsx-Ac_corrected-Human_Gene_sysmbol; media-3.xlsx-Ac_age_changes-Human_Gene_sysmbol
Genes (827): MAPRE2, HINT1, COPB2, F2, HDAC1, PFN2, HNRNPUL1, BLVRB, TMOD2, MCCC1, GFAP, VPS35, AGPS, AHSA1, PRKACG, SRSF5, EFHD1, CAND1, ATP2A3, L1CAM, RPL11, AKAP8L, DLAT, SNX6, ALDH3A2, WDR1, ATP5F1B, H1-1, ALDH9A1, IPO7, NDUFB10, NF1, RPL24, MB, PSMA5, SLC44A2, ACTR1B, OCM, SEC23A, CPLX3, DBN1, NDUFB7, XRN1, ATP1B3, SMARCA4, GDI2, LRP1, ACAA2, PC, GLOD4, MAPRE3, ALDH7A1, NDUFA6, DNM2, HSPA6, PRDX1, HSP90B1, DMGDH, MIF, S100A10, RSF1, PDIA4, PSMB2, UBE2D2, PIP4K2B, ATP5PB, TMX3, SRSF4, TOMM70, AMPD2, CORO1C, SPTBN1, PPP1R7, RPS27A, SETSIP, SOD1, COX4I1, DPYSL3, NMNAT3, CA4, SDHA, GPD1, PRPS2, SLC8A3, RPL17, PPP3R1, RPL28, HSPD1, EIF5A2, DGKK, ASNS, MRPL4, SYN1, PRKCB, TXN, TTN, GABRA1, CASK, UQCRQ, DPYSL2, TMEM35A, RPL13A, PLEC, RPL6, RPL35A, HSPA9, MCU, PRKAG2, EIF3E, SFN, SMC3, GALE, PSMD11, SDHB, RACK1, BSN, DPP10, A2ML1, HADHB, H2AX, MRPL24, MAG, PSMD1, SHMT2, PRDX3, PTEN, ARPC2, PTBP2, DARS2, CCT6A, RAB11A, MAP1A, CNTN1, PDHA1, HNRNPA3, CYC1, ATP2B3, RPL21, ANP32E, ZNF652, NRBP1, GYS2, CSNK1A1, CLYBL, LASP1, GAPDH, FOLH1, GPM6A, ADD1, SF3A1, CFD, ACO2, AHSG, PRKCA, PPIF, CYB5R1, TNPO2, BROX, CPLX1, AFG3L2, NAPB, DCUN1D2, IDH3A, DPYSL5, VDAC2, RAB10, EIF4A2, SLC1A2, DLG1, AASS, PSMD14, DNAJC5, CREBBP, RPL13, SLC25A12, PGK2, AK4, NCBP1, FAM91A1, TMED10, NDUFA5, KRT32, ACTR2, PRPF39, HCN1, CLGN, CPVL, CCT3, ACSS2, ENO2, HSPA12A, GABARAPL2, EPRS1, ACSL3, WDR33, GDI1, EIF5, PSMB1, TBC1D22A, INPP5A, SUCLG1, EPDR1, EIF3I, USP8, GSTA1, PSMA2, RPL7, FIS1, ABR, AP2A2, BCKDK, RPS14, HARS2, YKT6, HP1BP3, CLIC4, STXBP3, PREP, ACO1, EEF1G, GABRB3, PARK7, LGALS1, NME2, NUDT21, AP3B2, FETUB, S100B, GYG1, PPID, LRPPRC, BCAP31, NPEPPS, AP1B1, ANXA5, MDH2, SF3B1, TRAPPC10, RPS13, HSPA4, HMGB1, RPL35, ATP2B4, FABP4, PFKP, AK1, TKT, P4HB, LETM1, AP2S1, GPHN, ROGDI, NPTN, PPP2R1B, PPM1A, BCAS1, ASS1, PSMC3, MTCH2, VCP, GLUL, HIBCH, EPN1, ABHD11, SEPTIN7, MAP4K4, HPCAL4, FABP2, CA3, PSMC6, FARP1, CCT5, CAPNS2, RPS9, ALDH5A1, RPLP0, ITGB2, ARHGAP1, RPL7A, SOD2, HSP90AB1, MPZ, STXBP6, PGAM2, LDHA, PGLS, RPL18A, RNLS, CSTA, LCP1, RAN, SYT1, GABARAP, WARS1, MYH10, ALAS2, MPC1, PPA1, RPN2, LONP1, GAD1, DBNL, CUL5, SND1, STK39, CRAT, PTGDS, HOMER1, ANKFY1, EIF3L, GMPR, SERPINB10, SCRN2, HNRNPA1, RAB18, SEPTIN8, ACADVL, SNCB, DIRAS1, DYNC1H1, CYFIP2, UQCRB, NAA30, NT5C1B, AP3D1, FSCN1, SAR1B, KHDRBS1, PGM1, ADRM1, EXOC3, IDH2, MEAK7, ARF6, SLMAP, PSMC4, ACLY, GPX4, CKMT1B, STXBP1, YTHDF1, ATP6V1H, SLC4A10, TALDO1, RPS19, FKBP1B, PPP2R5E, TSN, PIP4K2C, SLC3A2, ETFB, RPL19, HNRNPAB, NCKAP1, PKM, CALB2, KCTD4, CAMKV, EEF1A1, EXOC1, NEFL, ME2, PPP3CC, PSMA4, VAT1, ALDH4A1, TPI1, FERMT2, TPPP, PPP1CC, LRPAP1, PFKL, RPL15, VPS29, BRSK2, NAP1L1, TUBB2A, HSP90AA1, MAP1B, MRPS22, RPS3, RPS2, CKM, CRIP2, PSMB3, KRT76, KARS1, ATP2B2, PSMD7, GABRB2, NCAM2, RYR2, TARS1, BPGM, GAPDHS, SLC17A6, HK1, DHTKD1, ACAT2, IQGAP1, ACTR10, SART3, RPL18, CAPZA2, VAMP1, MYO1D, ALDH6A1, LTA4H, PRKAA1, SUCLA2, AHCY, NACA2, NSF, NFS1, HCFC1, ILF3, TOLLIP, CADPS, PYGL, SH3GL2, EIF3M, ATP1A1, CAP1, UQCRC2, GNAI1, TKTL1, PFDN5, CDK5, RPL10A, KIF5C, RPS8, RTN4, NDRG4, LACTB, INA, USP7, CNTNAP1, GLUD2, MAPRE1, RASAL1, CAMK2A, PRPF8, TSG101, CAT, DNM3, NEFH, SYNJ1, COX6A1, CPT1A, RPS6KA1, VDAC1, HNRNPR, ATP5F1C, GNB1, ECI1, MYO6, IMMT, H2AZ1, RPS25, ITPR1, CNDP2, LTF, YWHAG, SLC4A4, PSMD13, SLC12A5, LMAN2L, NAMPT, TIPRL, NNT, CNDP1, DYNLL2, EPB41L3, GLS, CNRIP1, APOA1, EIF3H, RPS17, DLST, SV2A, PDP1, GAD2, HBG1, RPS15A, FABP3, CACNB1, SERPINA10, DDX39A, H3-3A, MARCKSL1, COX5B, NCEH1, SNAP91, SYN2, STXBP5, PRKCD, PDIA3, MAP4, SNRPN, ACOT9, FGF1, NEGR1, MYL6, ATP6V0A1, RPL8, MDH1, NDUFV1, MATR3, DARS1, SYT2, RPL34, PSMA3, PDXK, DMXL2, ACP6, MBP, SEPHS2, HNRNPH3, KCTD12, FLOT2, CCT2, ATP5PF, PPP2R5C, SEPTIN6, IDH3B, FTL, DYNC1LI1, GOT2, ATAD3C, MAP2K4, CALM1, OGDH, CCT7, CCT4, PPP2R5D, NT5DC3, ABAT, FNTA, PSAT1, NAA50, RPL23A, PCMT1, CRMP1, CKB, COPS2, UGP2, SNRNP40, TWF1, UBA1, SUGP1, EIF3A, CCT8, RPL9, EHD3, TGFBI, SULT2A1, CBR3, GNB5, PHB2, GSN, DOCK7, PPIB, RPSA, PSAP, MPC2, PROZ, KMT2C, SYP, HSPA4L, RPS10, HNRNPK, RPS3A, SLC39A3, ARPC3, UFC1, NDUFB5, MYO18A, ACADSB, GSTT2B, PAM, STX1B, CAMK1, ADD2, ATP6V1C1, MYL12B, IDH3G, NMT2, RPS16, PSMC2, MAPT, ARHGDIA, CTBP1, CACNB4, COPE, PIP5K1A, RTN1, CCDC136, CIRBP, SLC25A3, SFXN3, RPL30, XPO5, PITPNA, TTC31, RALA, GRIK2, TRIO, NLGN2, CKAP5, OLA1, AARS2, LMNB1, TOMM34, REEP5, RPL27A, MSN, GSTP1, MACROH2A2, NAP1L4, CPT2, UQCRFS1, SHBG, RPS23, GRB2, PTGR1, IARS2, CYP19A1, GLIPR2, TPT1, QRICH1, AGL, GPR158, CORO2B, SCGN, LDHB, NRXN1, APEH, RBMXL2, NECAB2, PSMD3, PGD, SEC22B, AMPH, DLD, BRI3BP, GPS1, RPL3, HSDL2, COX7A2, NQO1, FABP7, SFPQ, GDAP1, HSPE1, RPL5, PACSIN1, RPL27, SFXN1, COX5A, CAPZB, UBE2NL, ARID1A, DNM1, NDUFS2, RPL32, ATP5MG, MAPK1, SLC25A6, PURA, ACAD9, MAP6, ATP1B1, NDUFA10, SCP2, NAPG, SLC6A11, GAS7, SSRP1, NEFM, ABCF3, ARPC5, HUWE1, ANK2, RAB7A, DCTN2, ATP5IF1, APEX1, BAIAP3, PDHB, NCAM1, ATP6V0C, TRAPPC4, ATP5PD, DDX3X, ADK, RPS4Y2, BCAN, DDTL, DOCK3, ATP5F1A, LRRC15, SLC6A1, TRIM3, COPA, GNAZ, CASQ2, RAP1GDS1, CS, HNRNPM, HMGB2, WDR11, EIF2B4, GET3, GPM6B, PITRM1, HPCAL1, NDUFS1, CALR3, VAPB, CMAS, HPX, PSMC5, OGT, GPI, KAT7, UQCRC1, GOT1, MRPL1, ENO1, ATP6V0D1, MFN2, YWHAB, KIF21B, RPS11, SLC17A8, EEF1A2, ANK1, OPA1, VSNL1, GNAI2, FBLL1, PLXNA3, PDCD6IP, NBEA, NCALD, ACTN1, CELF2, CADM4, ARPC1A, DST, YWHAE, ATP1B4, TMCC3, KNG1, IDE, DBT, ME3, RPL22, SV2B, CTNNB1, SV2C, VDAC3, FH, TPM1, ELMOD2, CFL2, AP2M1, CAMK2D, XPO1, NDUFAB1, RPS7, LYPLA2, SRSF1, PLXNA1, ARPC4, DAB2IP, ACBD7, MGLL, RBM14-RBM4, ARL6IP1, ATP6V1E1, HADHA, NDUFB6, MAP2K1, SGIP1, EEF1D, CA8, GNAO1, VIM, NARS1, PYGB, IPO5, HNRNPU, SEPTIN12, GANC, LGALSL, FASTKD4, HSPA5, MYH13, GJA1, HEPACAM, ZZEF1, PPM1E, CP, SMG1, SERPINA12, ATL1, SPTAN1, MARCKS, SRSF6, FASN, PRDX2, IDH1, CLTC, MEAF6, PIP4K2A, IVD, H1-0, ECHS1, ETFDH, ACOX1, TCP1, SIPA1L1, PHB1, TUBA1C, MYO5A, ETF1

Column: media-4.xlsx-Table_S3-Human_homolog
Genes (124): MANBA, GLB1, HNRNPA1, KIF5A, TBK1, CHCHD10, VPS35, TARDBP, NAGLU, GNS, SUMF1, AIFM1, LYST, SOD1, SPG11, FBXO7, GBA1, GALC, APP, RNF216, ITPR1, EIF2B4, KCTD7, ARSB, LRRK2, CACNA1G, CTSB, VAPB, PSAP, ABCA7, SMN1, VCP, DAO, CSF1R, LAMP2, SLC17A5, HYAL1, GAA, SMPD1, EIF4H, EIF2B3, EIF4G1, SORL1, GCH1, NEU1, TMEM106B, EIF2B5, ADAM10, IDUA, GNPTG, OPTN, CLN6, ATM, PINK1, LIPA, PRKAR1B, PSEN2, PLD3, FUCA1, BLOC1S2, PANK2, ASPA, VPS13D, GUSB, GLA, CHMP2B, VPS13C, CTSF, DNMT1, NPC1, ATP13A2, MCOLN1, EIF2B1, COQ2, SCARB2, ARSG, AGA, DNAJC6, CNP, HEXB, SYNJ1, APOE, CACNA1A, POLG, NKX6-2, TMEM175, DCTN1, PLEKHG4, SERPINI1, GNPTAB, SGSH, CTSD, MFSD8, ACP2, PARK7, EIF2B2, HGSNAT, FXN, MAPT, CLCN7, NPC2, CTSA, VPS33A, MAN2B1, GALNS, ARSA, RAB39B, SNCB, ERBB4, ANK2, GNE, KCNA1, ANXA11, PLCG2, CTNS, PPT1, SIGMAR1, EIF2AK2, NAGA, PLA2G6, BTD, ASAH1, CTSK, GRN

Column: media-4.xlsx-Table_S3-Human_Gene_sysmbol
Genes (125): EIF2B5, CLCN7, ANK2, GRN, AIFM1, SERPINI1, PANK2, PRKAR1B, GCH1, PLEKHG4, ASPA, EIF2B1, CTNS, SOD1, CACNA1A, CSF1R, ASAH1, KCTD7, TMEM175, CTSB, SYNJ1, MFSD8, CTSF, LYST, GALC, VPS13C, EIF4G1, MAN2B1, GNE, NAGA, ABCA7, ACP2, FUCA1, PSEN2, GLB1, SMPD1, OPTN, ERBB4, KIF5A, GNPTAB, SMN1, GAA, NKX6-2, POLG, CHCHD10, CNP, PPT1, BLOC1S2, GBA1, HEXB, SNCB, APOE, KCNA1, DCTN1, PARK7, ITPR1, PINK1, EIF2AK2, LRRK2, PLD3, GLA, EIF2B3, PSAP, VPS35, DNAJC6, LAMP2, IDUA, PLA2G6, ADAM10, TBK1, AGA, GALNS, CTSA, ARSA, NPC2, PLCG2, APP, ARSG, VPS33A, EIF2B2, MATR3, SCARB2, HGSNAT, CTSK, TARDBP, RAB39B, DAO, COQ2, VCP, ANXA11, TMEM106B, SIGMAR1, SGSH, CHMP2B, HYAL1, LIPA, SLC17A5, RNF216, VPS13D, NEU1, NPC1, EIF4H, GNS, SUMF1, FXN, ATM, VAPB, DNMT1, GUSB, CLN6, HNRNPA1, GNPTG, ARSB, MAPT, NAGLU, EIF2B4, SPG11, FBXO7, CACNA1G, BTD, MCOLN1, SORL1, CTSD, MANBA, ATP13A2
